Paper: PMC7303596
Gene lists read by software from the paper's tables and supplementary files (Rummagene). Names were converted to human gene symbols, whatever the organism studied; row order is not kept.

Column: jjz208.nxml--Total_study_population
Genes (5): CRP, IL10, IL2, IL4, IL6
